Gene lists read by software from the paper's tables and supplementary files (Rummagene). Names were converted to human gene symbols, whatever the organism studied; row order is not kept.

Genes (7): IL6, KHK, SLC2A5, SP1, TLR1, TLR2, TLR6
Column: mmc1.docx-3-Unnamed_0

Paper: PMC12205830
